Source: Rummagene, which extracts columns of genes from supplementary tables. Genes are given as human symbols even where the study used another organism, and not in the table's order.

Genes (10): ALB, ANXA5, CASP3, EGFR, HSP90AA1, IL2, KDR, MAPK1, MAPK14, PPARG
Column: medscimonit-28-e937564.nxml--Target
Caption: the binding energy of progesterone to key target proteins was less than −5 Kal/mol (**Table 2**)  Binding energies of progesterone and key targetsALBCASP3HSP90AA1EGFRANXA5KDRMAPK14PPARGMAPK1IL2

Paper: PMC9651184
